Gene lists read by software from the paper's tables and supplementary files (Rummagene). Names were converted to human gene symbols, whatever the organism studied; row order is not kept.

Genes (18): PIK3CA, CASP3, STAT3, AKT1, TP53, HSP90AA1, PTPN11, PTGS2, MMP9, VEGFA, EGFR, SRC, ERBB2, IL2, TNF, FGF2, MTOR, NRAS
Column: ECAM2022-4692217.nxml--Name
Caption: screen the key genes (Figure 4(b)) and core genes were integrated using two algorithms (**Table 3**)  Integration of key genes using Degree and CytoNCA algorithmsEGFRVEGFAAKT1STAT3TP53ERBB2PIK3CAHSP90AA1MTORSRCCASP3MMP9IL2NRASPTPN11TNFPTGS2FGF2

Paper: PMC9546682
